Source: Rummagene, which extracts columns of genes from supplementary tables. Genes are given as human symbols even where the study used another organism, and not in the table's order.

Genes (15): APOL1 CFH CXCL8 HLA-A HPR IFNG IL10 IL12B IL12RB1 IL1B IL4 IL4R IL6 MIF TNF
Column: pntd.0007603.s009.docx-0-GENE; pntd.0007603.s001.txt--Unnamed_2
Caption: correction, as shown in Table 2. Complete results for all loci are shown in **S5 Table**  Association analysis between HAT cases and controls of 65 SNPs.(DOCX)  Click here for additional data file

Genes (16): APOL1 CFH CXCL8 HLA-A HP HPR IFNG IL10 IL12B IL12RB1 IL1B IL4 IL4R IL6 MIF TNF
Column: pntd.0007603.s008.docx-0-GENE
Caption: 65 SNPs were left for association analysis. See S3 Table showing filtered data, and **S4 Table**  Showing 18 pruned SNPs in bold.(DOCX)  Click here for additional data file

Genes (14): APOL1 CFH CXCL8 HLA-A HPR IFNG IL12B IL12RB1 IL1B IL4 IL4R IL6 MIF TNF
Column: pntd.0007603.s010.docx-0-GENE
Caption: age as covariates, neither of these covariates had significant effects (p > 0.05) (see **S6 Table**)  Malawi association tests using logistic regression looking at effect of age, sex, and district-on HAT.(DOCX)  Click here for additional data file

Genes (16): APOL1 CFH CXCL8 HLA-A HLA-G HP HPR IL10 IL12B IL12RB1 IL1B IL4 IL4R IL6 MIF TNF
Column: pntd.0007603.s006.docx-0-Gene
Caption: replaced and hence not all regions of each gene were linked to marker SNP. **S2 Table**  Candidate genes and SNPs and amino acid change.(DOCX)  Click here for additional data file

Paper: PMC6750591
